Paper: PMC10840977
Source: Rummagene, which extracts columns of genes from supplementary tables. Genes are given as human symbols even where the study used another organism, and not in the table's order.

Column: v319.xml-Table_1_Key_table-Cancer_type
Genes (22): CRLF2 BCL6 LDLRAD4 TP63 CBL SOX4 ETV4 SOX2 ORAI2 TMPRSS2 EPHA2 CCND1 FGF4 PDCD4 SH2B2 MIMS1 AR MYC RIPK4 HSF4 LYN KIT
